Paper: PMC10899783
Gene lists read by software from the paper's tables and supplementary files (Rummagene). Names were converted to human gene symbols, whatever the organism studied; row order is not kept.

Column: gkae052_supplemental_file.pdf-1-Unnamed_0
Genes (9): ANKRD11, C12orf57, C5, CD27, CD4, CD6, PLAC8, SLC25A5, TWF1
